Source: Rummagene, which extracts columns of genes from supplementary tables. Genes are given as human symbols even where the study used another organism, and not in the table's order.

Genes (5): MFN2, SOD2, TRPV4, GAPDH, PIEZO1
Column: sj-docx-1-jdr-10.1177_00220345241294001.docx-2-Primer

Paper: PMC11909774
